Paper: PMC4070551
Gene lists read by software from the paper's tables and supplementary files (Rummagene). Names were converted to human gene symbols, whatever the organism studied; row order is not kept.

Column: 12864_2013_6121_MOESM6_ESM.xlsx-Regulatory_factors-Gene_symbol; 12864_2013_6121_MOESM6_ESM.xlsx-Genomatix_annotation-Regulatory_factor
Caption: RIF1 and RIF2 metrics [**6**]  Additional file 6: Regulatory factors employed for the RIF analysis. Annotated list of 310 regulatory factors with probes available in the filtered array and employed for the RIF analysis. The list includes sequence-specific DNA-binding transcription factors, other transcription factors and cofactors. Also MSTN is included,despite not being a TF, because of its known involvement in muscle growth regulation. Gene ontology and Genomatix annotation information is provided. (XLSX 469 KB)
Genes (309): AEBP1, AFF4, AKNA, ARID1B, ARID4A, ARID4B, ARID5B, ARX, ASH1L, ASXL2, ATF1, ATF2, ATF3, ATF4, BAZ1A, BAZ2B, BBX, BCL6, BCLAF1, BDP1, BHLHE40, BMAL1, BRMS1L, BTAF1, CBFB, CBX3, CBX6, CCDC59, CCNT2, CDCA7, CDK8, CEBPD, CEBPZ, CERS3, CFAP20, CHD1, CHD9, CITED2, CLOCK, CNOT6, COPS2, CREB5, CREBL2, CREG1, CREM, CRY1, CSNK2B, CTDSP1, DACH1, DBP, DDIT3, DDX17, DDX21, DDX5, DEAF1, DEDD, DEK, DMAP1, DMTF1, DPF2, DR1, DRAP1, DRGX, E2F1, E2F3, E2F5, E2F8, EBF3, EGR1, ELF2, ELK1, ELK3, ELL2, ERG, ESF1, ESRRG, ETS2, ETV1, ETV2, ETV5, EYA2, FBXO11, FHL3, FOS, FOSB, FOSL2, FOXC2, FUBP1, GABPA, GABPB2, GATA3, GATAD2A, GLI3, GMNN, GRHL3, GTF2H1, GTF2H3, HBP1, HDAC1, HELLS, HEY1, HIF1A, HLF, HMG20B, HMGA1, HMGB1, HMGB2, HOXA10, HOXA3, HOXA7, HOXA9, HOXB7, HOXD8, HR, HSBP1, HSF1, HSF2, HTATIP2, ID2, ING2, ING3, IRF1, IRF2, IRX3, ITGB3BP, JADE1, JAZF1, JMJD1C, JUN, KCNIP2, KDM6A, KLF10, KLF11, KLF15, KLF4, KLF5, KLF9, KMT2A, KMT2C, L3MBTL3, LCORL, LHX6, LMO2, LZTFL1, MAFF, MAX, MAZ, MECOM, MED11, MED4, MEF2A, MEOX1, MGA, MIXL1, MN1, MRTFA, MSTN, MTA1, MTA3, MTERF2, MTF2, MXI1, MYC, MYCN, MYF6, MYOD1, NFAT5, NFE2L2, NFE2L3, NFIC, NFIL3, NFYA, NFYB, NIF3L1, NMI, NOCT, NR1D2, NR1H3, NR3C1, NR4A2, NR4A3, OSGIN2, PAX2, PBRM1, PBX1, PBX3, PCGF5, PER2, PER3, PHF21A, PHTF1, PIR, PITX2, PKNOX2, PLAGL1, PNRC2, POU2F1, PPARD, PPARGC1A, PPARGC1B, PQBP1, PRDM5, PROX1, PRRX1, PRRX2, RBL1, RBM39, RBM4, RCOR1, RFX1, RING1, RNF2, RNF4, RORA, RRN3, RUVBL2, RXRB, RXRG, SATB1, SCMH1, SCML2, SERTAD1, SF1, SIX4, SKI, SLC30A9, SMAD5, SMARCA1, SMARCA5, SMARCAD1, SMARCC1, SNAPC5, SOX4, SP1, SP100, SP140, SP3, SP6, SREBF2, SRF, SSBP2, STAT1, STAT5A, STAT5B, SUB1, SUV39H2, SUZ12, TAF10, TAF13, TAF15, TAF1A, TAF9, TARDBP, TBL1XR1, TBX3, TCEAL4, TCERG1, TCF19, TCF4, TEAD4, TEF, TFE3, TFEB, THRB, TLE1, TMF1, TP53, TRIM28, TRIM33, TTF2, UBN1, USF2, YAF2, YEATS4, ZBTB1, ZBTB20, ZBTB21, ZBTB33, ZBTB35, ZDHHC16, ZFP30, ZFP36L1, ZFP36L2, ZFP64, ZFY, ZHX1, ZHX2, ZKSCAN8, ZMYND11, ZNF133, ZNF142, ZNF146, ZNF148, ZNF184, ZNF250, ZNF277, ZNF282, ZNF300, ZNF317, ZNF33B, ZNF354A, ZNF423, ZNF445, ZNF524, ZNF547, ZNF558, ZNF582, ZNF593, ZNF699

Column: 12864_2013_6121_MOESM6_ESM.xlsx-Regulatory_factors-Ensembl_Gene_ID
Genes (297): AEBP1, AFF4, AK6, AKNA, ARID1B, ARID4A, ARID4B, ARID5B, ARX, ASH1L, ASXL2, ATF1, ATF2, ATF3, ATF4, BAZ1A, BAZ2B, BBX, BCL6, BCLAF1, BDP1, BHLHE40, BMAL1, BRMS1L, BTAF1, CBFB, CBX3, CCDC59, CCNT2, CDCA7, CDK8, CEBPD, CEBPZ, CERS3, CFAP20, CHD1, CHD9, CITED2, CLOCK, CNN3, CNOT6, COPS2, CREB5, CREBL2, CREG1, CREM, CRY1, CTDSP1, DBP, DDIT3, DDX17, DDX21, DDX5, DEAF1, DEDD, DEK, DMAP1, DMTF1, DPF2, DR1, DRAP1, DRGX, E2F1, E2F3, E2F5, E2F8, EBF3, EGR1, ELF2, ELK1, ELK3, ELL2, ERG, ESF1, ESRRG, ETS2, ETV1, ETV2, EYA2, FBXO11, FHL3, FOS, FOSB, FOSL2, FOXC2, FUBP1, GABPA, GABPB1, GATA3, GATAD2A, GLI3, GMNN, GRHL3, GTF2H1, GTF2H3, HBP1, HDAC1, HELLS, HEY1, HIF1A, HLF, HMG20B, HMGA1, HMGB1, HMGB2, HOXA3, HOXA7, HOXA9, HOXD8, HR, HSF1, HSF2, HTATIP2, ID2, ING2, ING3, IRF1, IRF2, IRX3, ITGB3BP, JADE1, JAZF1, JMJD1C, JUN, KCNIP2, KDM6A, KLF10, KLF11, KLF15, KLF4, KLF5, KLF9, KMT2A, KMT2C, L3MBTL3, LCORL, LHX6, LMO2, LZTFL1, MAFF, MAX, MAZ, MECOM, MED11, MED4, MEF2A, MEOX1, MIXL1, MN1, MRTFA, MSTN, MTA1, MTA3, MTERF2, MTF2, MXI1, MYC, MYCN, MYF6, MYOD1, NFAT5, NFE2L2, NFE2L3, NFIC, NFIL3, NFYA, NFYB, NIF3L1, NMI, NOCT, NR1D2, NR1H3, NR3C1, NR4A2, NR4A3, OSGIN2, PAX2, PBRM1, PBX1, PBX3, PCGF5, PER2, PER3, PHF21A, PHTF1, PIR, PITX2, PKNOX2, PLAGL1, PNRC2, POU2F1, PPARD, PPARGC1A, PPARGC1B, PQBP1, PRDM5, PROX1, PRRX1, PRRX2, RBL1, RBM39, RBM4, RCOR1, RFX1, RNF2, RNF4, RORA, RRN3, RUVBL2, RXRG, SATB1, SCMH1, SCML2, SERTAD1, SF1, SIX4, SKI, SLC30A9, SMAD5, SMARCA1, SMARCA5, SMARCAD1, SMARCC1, SNAPC5, SOX4, SP1, SP100, SP140, SP3, SP6, SREBF2, SRF, SSBP2, STAT1, STAT5A, STAT5B, SUB1, SUV39H2, SUZ12, TAF10, TAF13, TAF1A, TARDBP, TBL1XR1, TBX3, TCEAL4, TCERG1, TCF19, TEAD4, TEF, TFE3, TFEB, THRB, TLE1, TMF1, TP53, TRIM28, TRIM33, TTF2, UBN1, USF2, YAF2, YEATS4, ZBTB1, ZBTB20, ZBTB21, ZBTB33, ZBTB35, ZDHHC16, ZFP30, ZFP36L1, ZFP36L2, ZFP64, ZFY, ZHX1, ZHX2, ZKSCAN8, ZMYND11, ZNF133, ZNF142, ZNF146, ZNF184, ZNF250, ZNF277, ZNF282, ZNF300, ZNF317, ZNF33B, ZNF354A, ZNF423, ZNF445, ZNF524, ZNF547, ZNF558, ZNF582, ZNF593, ZNF699

Column: 12864_2013_6121_MOESM6_ESM.xlsx-GO_annotation-Ensembl_Gene_ID
Genes (296): AEBP1, AFF4, AK6, AKNA, ARID1B, ARID4A, ARID4B, ARID5B, ARX, ASH1L, ASXL2, ATF1, ATF2, ATF3, ATF4, BAZ1A, BAZ2B, BBX, BCL6, BCLAF1, BDP1, BHLHE40, BMAL1, BRMS1L, BTAF1, CBFB, CBX3, CCDC59, CCNT2, CDCA7, CDK8, CEBPD, CEBPZ, CERS3, CFAP20, CHD1, CHD9, CITED2, CLOCK, CNOT6, COPS2, CREB5, CREBL2, CREG1, CREM, CRY1, CTDSP1, DBP, DDIT3, DDX17, DDX21, DDX5, DEAF1, DEDD, DEK, DMAP1, DMTF1, DPF2, DR1, DRAP1, DRGX, E2F1, E2F3, E2F5, E2F8, EBF3, EGR1, ELF2, ELK1, ELK3, ELL2, ERG, ESF1, ESRRG, ETS2, ETV1, ETV2, EYA2, FBXO11, FHL3, FOS, FOSB, FOSL2, FOXC2, FUBP1, GABPA, GABPB1, GATA3, GATAD2A, GLI3, GMNN, GRHL3, GTF2H1, GTF2H3, HBP1, HDAC1, HELLS, HEY1, HIF1A, HLF, HMG20B, HMGA1, HMGB1, HMGB2, HOXA3, HOXA7, HOXA9, HOXD8, HR, HSF1, HSF2, HTATIP2, ID2, ING2, ING3, IRF1, IRF2, IRX3, ITGB3BP, JADE1, JAZF1, JMJD1C, JUN, KCNIP2, KDM6A, KLF10, KLF11, KLF15, KLF4, KLF5, KLF9, KMT2A, KMT2C, L3MBTL3, LCORL, LHX6, LMO2, LZTFL1, MAFF, MAX, MAZ, MECOM, MED11, MED4, MEF2A, MEOX1, MIXL1, MN1, MRTFA, MSTN, MTA1, MTA3, MTERF2, MTF2, MXI1, MYC, MYCN, MYF6, MYOD1, NFAT5, NFE2L2, NFE2L3, NFIC, NFIL3, NFYA, NFYB, NIF3L1, NMI, NOCT, NR1D2, NR1H3, NR3C1, NR4A2, NR4A3, OSGIN2, PAX2, PBRM1, PBX1, PBX3, PCGF5, PER2, PER3, PHF21A, PHTF1, PIR, PITX2, PKNOX2, PLAGL1, PNRC2, POU2F1, PPARD, PPARGC1A, PPARGC1B, PQBP1, PRDM5, PROX1, PRRX1, PRRX2, RBL1, RBM39, RBM4, RCOR1, RFX1, RNF2, RNF4, RORA, RRN3, RUVBL2, RXRG, SATB1, SCMH1, SCML2, SERTAD1, SF1, SIX4, SKI, SLC30A9, SMAD5, SMARCA1, SMARCA5, SMARCAD1, SMARCC1, SNAPC5, SOX4, SP1, SP100, SP140, SP3, SP6, SREBF2, SRF, SSBP2, STAT1, STAT5A, STAT5B, SUB1, SUV39H2, SUZ12, TAF10, TAF13, TAF1A, TARDBP, TBL1XR1, TBX3, TCEAL4, TCERG1, TCF19, TEAD4, TEF, TFE3, TFEB, THRB, TLE1, TMF1, TP53, TRIM28, TRIM33, TTF2, UBN1, USF2, YAF2, YEATS4, ZBTB1, ZBTB20, ZBTB21, ZBTB33, ZBTB35, ZDHHC16, ZFP30, ZFP36L1, ZFP36L2, ZFP64, ZFY, ZHX1, ZHX2, ZKSCAN8, ZMYND11, ZNF133, ZNF142, ZNF146, ZNF184, ZNF250, ZNF277, ZNF282, ZNF300, ZNF317, ZNF33B, ZNF354A, ZNF423, ZNF445, ZNF524, ZNF547, ZNF558, ZNF582, ZNF593, ZNF699

Column: 12864_2013_6121_MOESM6_ESM.xlsx-GO_annotation-Associated_Gene_Name
Genes (298): AEBP1, AFF4, AKNA, ARID1B, ARID4A, ARID4B, ARID5B, ARX, ASH1L, ASXL2, ATF1, ATF2, ATF3, ATF4, BAZ1A, BAZ2B, BBX, BCL6, BCLAF1, BDP1, BHLHE40, BMAL1, BRMS1L, BTAF1, CBFB, CBX3, CCDC59, CCNT2, CDCA7, CDK8, CEBPD, CEBPZ, CERS3, CFAP20, CHD1, CHD9, CITED2, CLOCK, CNOT6, COPS2, CREB5, CREBL2, CREG1, CREM, CRY1, CTDSP1, DACH1, DBP, DDIT3, DDX17, DDX21, DDX5, DEAF1, DEDD, DEK, DMAP1, DMTF1, DPF2, DR1, DRAP1, DRGX, E2F1, E2F3, E2F5, E2F8, EBF3, EGR1, ELF2, ELK1, ELK3, ELL2, ERG, ESF1, ESRRG, ETS2, ETV1, ETV2, EYA2, FBXO11, FHL3, FOS, FOSB, FOSL2, FOXC2, FUBP1, GABPA, GABPB1, GATA3, GATAD2A, GLI3, GMNN, GRHL3, GTF2H1, GTF2H3, HBP1, HDAC1, HELLS, HEY1, HIF1A, HLF, HMG20B, HMGA1, HMGB1, HMGB2, HOXA3, HOXA7, HOXA9, HOXD8, HR, HSF1, HSF2, HTATIP2, ID2, ING2, ING3, IRF1, IRF2, IRX3, ITGB3BP, JADE1, JAZF1, JMJD1C, JUN, KCNIP2, KDM6A, KLF10, KLF11, KLF15, KLF4, KLF5, KLF9, KMT2A, KMT2C, L3MBTL3, LCORL, LHX6, LMO2, LZTFL1, MAFF, MAX, MAZ, MECOM, MED11, MED4, MEF2A, MEOX1, MIXL1, MN1, MRTFA, MSTN, MTA1, MTA3, MTERF2, MTF2, MXI1, MYC, MYCN, MYF6, MYOD1, NFAT5, NFE2L2, NFE2L3, NFIC, NFIL3, NFYA, NFYB, NIF3L1, NMI, NOCT, NR1D2, NR1H3, NR3C1, NR4A2, NR4A3, OSGIN2, PAX2, PBRM1, PBX1, PBX3, PCGF5, PER2, PER3, PHF21A, PHTF1, PIR, PITX2, PKNOX2, PLAGL1, PNRC2, POU2F1, PPARD, PPARGC1A, PPARGC1B, PQBP1, PRDM5, PROX1, PRRX1, PRRX2, RBL1, RBM39, RBM4, RCOR1, RFX1, RNF2, RNF4, RORA, RRN3, RUVBL2, RXRG, SATB1, SCMH1, SCML2, SERTAD1, SF1, SIX4, SKI, SLC30A9, SMAD5, SMARCA1, SMARCA5, SMARCAD1, SMARCC1, SNAPC5, SOX4, SP1, SP100, SP140, SP3, SP6, SREBF2, SRF, SSBP2, STAT1, STAT5A, STAT5B, SUB1, SUV39H2, SUZ12, TAF10, TAF13, TAF15, TAF1A, TAF9, TARDBP, TBL1XR1, TBX3, TCEAL4, TCERG1, TCF19, TEAD4, TEF, TFE3, TFEB, THRB, TLE1, TMF1, TP53, TRIM28, TRIM33, TTF2, UBN1, USF2, YAF2, YEATS4, ZBTB1, ZBTB20, ZBTB21, ZBTB33, ZBTB35, ZDHHC16, ZFP30, ZFP36L1, ZFP36L2, ZFP64, ZFY, ZHX1, ZHX2, ZKSCAN8, ZMYND11, ZNF133, ZNF142, ZNF146, ZNF184, ZNF250, ZNF277, ZNF282, ZNF300, ZNF317, ZNF33B, ZNF354A, ZNF423, ZNF445, ZNF524, ZNF547, ZNF558, ZNF582, ZNF593, ZNF699

Column: 12864_2013_6121_MOESM6_ESM.xlsx-Genomatix_annotation-symbol
Genes (306): AEBP1, AFF4, AKNA, ARID1B, ARID4A, ARID4B, ARID5B, ARX, ASH1L, ASXL2, ATF1, ATF2, ATF3, ATF4, BAZ1A, BAZ2B, BBX, BCL6, BCLAF1, BDP1, BHLHE40, BMAL1, BRMS1L, BTAF1, CBFB, CBX3, CBX6, CCDC59, CCNT2, CDCA7, CDK8, CEBPD, CEBPZ, CERS3, CFAP20, CHD1, CHD9, CITED2, CLOCK, CNOT6, COPS2, CREB5, CREBL2, CREG1, CREM, CRY1, CSNK2B, CTDSP1, DACH1, DBP, DDIT3, DDX17, DDX21, DDX5, DEAF1, DEDD, DEK, DMAP1, DMTF1, DPF2, DR1, DRAP1, DRGX, E2F1, E2F3, E2F5, E2F8, EBF3, EGR1, ELF2, ELK1, ELK3, ELL2, ERG, ESF1, ESRRG, ETS2, ETV1, ETV2, ETV5, EYA2, FBXO11, FHL3, FOS, FOSB, FOSL2, FOXC2, FUBP1, GABPA, GABPB2, GATA3, GATAD2A, GLI3, GMNN, GRHL3, GTF2H1, GTF2H3, HBP1, HDAC1, HELLS, HEY1, HIF1A, HLF, HMG20B, HMGA1, HMGB1, HMGB2, HOXA10, HOXA3, HOXA7, HOXA9, HOXB7, HOXD8, HR, HSBP1, HSF1, HSF2, HTATIP2, ID2, ING2, ING3, IRF1, IRF2, IRX3, ITGB3BP, JADE1, JAZF1, JMJD1C, JUN, KCNIP2, KDM6A, KLF10, KLF11, KLF15, KLF4, KLF5, KLF9, KMT2A, KMT2C, L3MBTL3, LCORL, LHX6, LMO2, LZTFL1, MAFF, MAX, MAZ, MECOM, MED11, MED4, MEF2A, MEOX1, MGA, MIXL1, MN1, MRTFA, MTA1, MTA3, MTERF2, MTF2, MXI1, MYC, MYCN, MYF6, MYOD1, NFAT5, NFE2L2, NFE2L3, NFIC, NFIL3, NFYA, NFYB, NIF3L1, NMI, NOCT, NR1D2, NR1H3, NR3C1, NR4A2, NR4A3, NR5A1, OSGIN2, PAX2, PBRM1, PBX1, PBX3, PCGF5, PER2, PER3, PHF21A, PHTF1, PIR, PITX2, PKNOX2, PLAGL1, PNRC2, POU2F1, PPARD, PPARGC1A, PPARGC1B, PQBP1, PRDM5, PROX1, PRRX1, PRRX2, RBL1, RBM39, RBM4, RCOR1, RFX1, RING1, RNF2, RNF4, RORA, RRN3, RUVBL2, RXRB, RXRG, SATB1, SCMH1, SCML2, SERTAD1, SIX4, SKI, SLC30A9, SMAD5, SMARCA1, SMARCA5, SMARCAD1, SMARCC1, SNAPC5, SOX4, SP1, SP100, SP140, SP3, SP6, SREBF2, SRF, SSBP2, STAT1, STAT5A, STAT5B, SUB1, SUV39H2, SUZ12, TAF10, TAF13, TAF15, TAF1A, TAF9, TARDBP, TBL1XR1, TBX3, TCEAL4, TCERG1, TCF19, TCF4, TEAD4, TEF, TFE3, TFEB, THRB, TLE1, TMF1, TP53, TRIM28, TRIM33, TTF2, UBN1, USF2, YAF2, YEATS4, ZBTB1, ZBTB20, ZBTB21, ZBTB33, ZBTB35, ZDHHC16, ZFP30, ZFP64, ZFY, ZHX1, ZHX2, ZKSCAN8, ZMYND11, ZNF133, ZNF142, ZNF146, ZNF148, ZNF184, ZNF250, ZNF277, ZNF282, ZNF300, ZNF317, ZNF33B, ZNF354A, ZNF423, ZNF445, ZNF524, ZNF547, ZNF558, ZNF582, ZNF593, ZNF699

Column: 12864_2013_6121_MOESM3_ESM.xlsx-NW1_Develop_Grow_Prol-Gene_symbol; 12864_2013_6121_MOESM4_ESM.xlsx-Network_1_Development-Regulatory_factor
Caption: For the first NW (Development, growth, proliferation), we detected **3**  Additional file 3: Prediction of RF for the three functional networks. RIF metrics were employed for the identification of RF potentially involved in the three functional gene networks detected with IPA software. Annotation and RIF z-scores are provided for the RFs identified in each network. Bootstrap 99% and 95% confidence intervals for RIF1 and RIF2 z-scores are indicated for each network, as inserted comments in the corresponding columns. (XLSX 28 KB)
Genes (31): CEBPD, DEDD, ETS2, EYA2, HSBP1, IRF2, IRX3, JADE1, KLF10, KLF11, KLF5, LHX6, MAFF, MN1, MSTN, MXI1, MYF6, NFE2L3, NOCT, NR4A3, PPARGC1B, RBL1, RORA, SIX4, SLC30A9, SREBF2, SRF, ZFP30, ZFP36L1, ZHX2, ZNF250

Column: 12864_2013_6121_MOESM3_ESM.xlsx-NW2_cellular_assembly-Gene_symbol; 12864_2013_6121_MOESM4_ESM.xlsx-Network_2_Extracellular_matrix-Regulatory_factor
Genes (27): ATF4, BAZ1A, CDCA7, CEBPD, DACH1, EYA2, FOSB, IRF2, IRX3, KLF11, LHX6, LMO2, MAX, MN1, MSTN, MTA3, MXI1, MYCN, NFE2L3, NIF3L1, PPARGC1B, RORA, SIX4, SOX4, ZFP36L1, ZHX2, ZNF277

Column: 12864_2013_6121_MOESM3_ESM.xlsx-NW3_proteolysis-Gene_symbol; 12864_2013_6121_MOESM4_ESM.xlsx-Network_3_Proteolysis-Regulatory_factor
Genes (29): DACH1, DEDD, ETV5, EYA2, HOXA7, HOXA9, HOXB7, KCNIP2, KLF11, KLF4, LHX6, LMO2, MAX, MSTN, MXI1, NIF3L1, PAX2, PER2, RFX1, RXRB, SIX4, SREBF2, STAT5B, ZFP30, ZHX2, ZNF133, ZNF184, ZNF277, ZNF699

Column: 12864_2013_6121_MOESM1_ESM.xlsx-Hoja1-Symbol
Caption: sensitive and reproducible microarray for swine genomic studies [27]. Employing this platform, we detected 27**1**  Additional file 1: Annotated list of probes showing differential expression between genetic types. List and annotation of the 271 probes differentially expressed between l.dorsi muscle of purebred Iberian piglets and crossbred with Duroc (FDR < 0.10), at 28 d of age. Posterior probabilities (PP) for the genetic type effect and expression ratios (calculated from mean log2 intensities) are shown. (XLSX 35 KB)
Genes (254): ABCG2, ABITRAM, ACADSB, ACBD6, ADAMTS12, ADGB, AEBP1, AFF3, AFF4, AGK, AGPAT5, AGT, AKAP7, AKAP9, ALDH7A1, ALOX5AP, ANKRD44, ANTXR1, APLNR, APP, ARHGEF10, ARL13B, ARMCX4, ASB11, ASPN, ATP8A1, AVPI1, BCL2L14, BLOC1S5, BMERB1, BMP2K, BSDC1, BYSL, C1D, C1QTNF3, C1QTNF6, C1orf35, C1orf50, C21orf91, C4BPA, CAB39, CAMLG, CASP4, CASP7, CASQ2, CBFB, CCNDBP1, CD163L1, CD38, CD59, CDC37L1, CDH11, CDH8, CERS3, CHODL, CISD3, CKAP4, CLCN5, CLYBL, CMBL, CNTF, CNTN3, COL12A1, COL14A1, COL16A1, COL1A1, COL24A1, COL5A1, COPZ2, CPNE1, CRISPLD1, CTNNBIP1, CTSV, CUL9, CYB5R1, CYP3A4, CYRIA, DACT1, DCLK1, DCTN4, DDX11, DENND10, DHRS7C, DKK3, DNAJB9, DNTTIP2, DSTN, DTNBP1, DYNC1I2, DYNC1LI2, EGFL6, ELOVL6, EMC3, EMILIN3, ENPEP, ENPP4, ENSA, EPHX2, ERO1A, ETV2, FAM241A, FAT4, FBN2, FKBP10, FKBP14, FKBP1A, FMOD, FN3KRP, FOLR1, FRY, GALK2, GNG2, GNPAT, GPM6B, GPX2, GRN, HOMER3, HRCT1, HUS1, IGF2, INTS8, IPO11, IRF1, ISYNA1, ITGA2, ITGA6, ITGAV, JPH2, KERA, KLHL15, KPNA1, LHFPL6, LOX, LOXL1, LRRC17, LTN1, MAK16, MAN2A1, MANSC1, MAP1B, MARCHF6, MATN2, MAX, ME1, ME3, MEGF11, MFAP4, MLLT3, MOSPD1, MPDZ, MRC2, MRPL12, MRPL14, MRPL33, MRPL37, MRPS14, MSRB2, MTERF3, MTHFD1L, MTMR6, MTUS2, MYH10, MYL6, MYLIP, MYOC, NEDD4, NFE2L1, NFKBIZ, NGLY1, NIBAN1, NKTR, NRXN3, NUB1, OLFM1, OXR1, PDCD6IP, PDGFD, PER3, PHC3, PHTF1, PI4K2B, PLA1A, PLAA, PNPLA4, PNPO, PON3, POPDC3, POSTN, PPFIBP1, PPP3CB, PROS1, PSMD11, PSME4, PTGES3, PTGR2, PTK2, PTPMT1, PTPRD, QDPR, RAP2C, RARRES1, RBM4, RBP7, RCN1, REST, RNF19B, ROBO1, RRBP1, S100A6, S1PR5, SAMD8, SCARB1, SCARB2, SEMA3E, SFRP2, SIK3, SIRT1, SIRT3, SLC22A2, SLC30A7, SLC37A1, SLPI, SMOC2, SNX10, SORT1, STBD1, STXBP3, SUGCT, SVIP, SYN3, TCEAL9, TCF12, TDP2, THBS2, THBS4, TIAL1, TIPIN, TM4SF1, TMEFF2, TMT1A, UBA5, UBE2D4, UBE2QL1, UGGT2, USH2A, UTRN, VCAN, VPS26A, VWA8, WDFY1, ZFP30, ZNF143, ZNF326, ZWILCH

Column: 12864_2013_6121_MOESM4_ESM.xlsx-Network_1_Development-DE_gene
Caption: the genetic types. These correlations were calculated for the three functional networks (Additional file **4**)  Additional file 4: Gene expression correlations between RF and DE genes. Correlations were calculated among the expression values of RF and DE genes, for the three functional IPA networks, separately for the animals of each genetic type. For each network, magnitude and significance of the correlation in each genetic type and significance of the difference in the correlation between genetic types are shown (nominal P-values). Shaded lines are correlations significantly different in both genetic types (FDR < 0.10). (XLSX 229 KB)
Genes (29): ACBD6, APP, AVPI1, BLOC1S5, BYSL, C1D, C1orf35, CASQ2, CDH8, CNTN3, COL14A1, DTNBP1, FN3KRP, GPM6B, KPNA1, MAX, MTERF3, MYLIP, NEDD4, NGLY1, NUB1, OLFM1, PNPO, PSMD11, QDPR, TIAL1, UBE2D4, UGGT2, VPS26A

Column: 12864_2013_6121_MOESM4_ESM.xlsx-Network_2_Extracellular_matrix-DE_gene
Genes (22): AEBP1, AGK, ALDH7A1, BCL2L14, COL12A1, COL16A1, COL1A1, COL24A1, COL5A1, ITGA2, ITGA6, ITGAV, LOX, MATN2, MRC2, MYOC, POSTN, RRBP1, SFRP2, THBS4, TMEFF2, UBA5

Column: 12864_2013_6121_MOESM4_ESM.xlsx-Network_3_Proteolysis-DE_gene
Genes (20): AKAP7, CASP4, CBFB, CYP3A4, DCTN4, DNAJB9, HOMER3, MYLIP, NEDD4, NGLY1, NUB1, PDCD6IP, PLA1A, PLAA, PSMD11, PSME4, RNF19B, STXBP3, TIAL1, UBE2D4
